Paper: PMC12044950
Source: Rummagene, which extracts columns of genes from supplementary tables. Genes are given as human symbols even where the study used another organism, and not in the table's order.

Column: 12911_2025_Article_3001.nxml-Table_3-Unnamed_0
Genes (21): NRAS, SRSF2, CBL, FLT3, IDH2, SF3B1, EZH2, NF1, IDH1, RUNX1, BCOR, DNMT3A, TP53, KIT, ASXL1, ZRSR2, KMT2A, TET2, JAK2, KRAS, NPM1

Column: 12911_2025_Article_3001.nxml-Table_3-Unnamed_4
Genes (13): MPL, VHL, SF3A1, SETBP1, ETV6, EPOR, SH2B3, PRPF40B, KDM6A, SMC1A, U2AF1, PHF6, CALR
